Paper: PMC11771279
Source: Rummagene, which extracts columns of genes from supplementary tables. Genes are given as human symbols even where the study used another organism, and not in the table's order.

Column: mmc1.docx-0-Gene_name
Genes (60): RNF31 PIGS STAT2 RIC1 TNFRSF1A PPP2R2A FITM2 TRAF2 PIGQ DNTTIP1 ATG12 IFNGR2 JAK1 SOCS1 HDAC1 TAP1 PTPN2 PIGU FADD PSMB8 IST1 MAP3K7 ATG5 RBM15 SMG7 EMC8 ATG3 MOGS RGP1 TNFAIP3 IFNGR1 NXT1 RBCK1 PDIA3 TMEM127 RB1CC1 TAB1 SETD1A CHIC2 ADAR IRF1 STAT1 ATG101 SCAF4 MEN1 NDUFA13 ATG10 BECN1 IKBKG GPAA1 TAP2 OTUD5 TAPBP CFLAR B2M JAK2 ERAP1 TAB2 ERP44 OTULIN

Column: mmc1.docx-0-Gene_name_1
Genes (59): DNAJC13 DICER1 HEMK2 NUP188 CUL3 DOT1L MED24 MED16 BRPF1 NPLOC4 CAD DPH5 BOLA3 MAPK1 CEP55 SARNP FNTB HSPA13 GLS F8A1 PCBP2 HCFC2 COX6C KMT2A BRAT1 FAS HDGFL2 CALR BCL2L1 EMC3 NDUFAF6 MTA2 IFNAR2 HIRA KLF16 SETDB1 EMC4 JAGN1 IRF9 LIPT2 NCBP1 MGAT1 EIF3H HEXIM1 INO80 CHMP5 MED23 DCP1A EMC6 S100PBP EMC2 IPPK DET1 JMJD6 KAT6A IFNAR1 IKBKB CREBBP GALE

Column: mmc1.docx-0-Gene_name_2
Genes (59): RCE1 PIGT TBK1 PDSS2 PSMB9 VPS35 PSMG1 TGFBR2 WWP2 PRKCSH TRPM7 ATG7 PPP2R3C TFRC ZC3H3 PTAR1 AHSA1 VPS4B PPP1R8 UXS1 ANAPC15 WIPI2 VPS16 ATP13A1 TRADD ATG14 ATXN7L3 ATG9A SPCS1 UBE2N ZCCHC14 PKN2 PIGK UBR5 ACAD9 USP7 SUSD6 PI4KB YAP1 ARF6 PDCD6IP UBE2G2 ACTB VPS13A PCED1B VDAC2 UFC1 SRSF7 STOML2 AGO2 SLC25A32 WDR83 TMEM208 PPP1CA UFL1 VPS29 TNFRSF1B SRRT WDR7

Column: mmc2.docx-0-Gene_name
Genes (7): GPAA1 PIGU GAPDH CAD ATG10 EMC3 CEP55
